Source: Rummagene, which extracts columns of genes from supplementary tables. Genes are given as human symbols even where the study used another organism, and not in the table's order.

Genes (15): ASXL1, CBL, DNMT3A, GNB1, JAK2, NF1, PDS5B, PHIP, PPM1D, SF3B1, SRSF2, STAG2, TET2, TP53, U2AF1
Column: 13045_2025_1740_MOESM3_ESM.xlsx-S2-Gene

Genes (11): ASXL1, DNMT3A, GNB1, JAK2, PPM1D, SF3B1, SRSF2, STAG2, TET2, TP53, U2AF1
Column: 13045_2025_1740_MOESM3_ESM.xlsx-S3-Unnamed_0

Genes (8): ASXL1, DNMT3A, JAK2, PPM1D, SF3B1, SRSF2, TET2, TP53
Column: 13045_2025_1740_MOESM3_ESM.xlsx-S5-Unnamed_0

Paper: PMC12551241
